Gene lists read by software from the paper's tables and supplementary files (Rummagene). Names were converted to human gene symbols, whatever the organism studied; row order is not kept.

Genes (23): AIM2 CASP1 CASP6 CASP7 CASP8 FADD GSDMD IRF1 MAP3K7 MLKL NLRP3 PARP1 PSTPIP2 PYCARD RBCK1 RIPK1 RIPK3 RNF31 TAB2 TAB3 TNFAIP3 TRADD ZBP1
Column: 12885_2026_16876_MOESM4_ESM.xls-Supplementary_Table_1-Gene

Paper: PMC13810991
